Paper: PMC12326139
Gene lists read by software from the paper's tables and supplementary files (Rummagene). Names were converted to human gene symbols, whatever the organism studied; row order is not kept.

Column: jpsa-62-2025022.nxml-Table_1-Gene
Genes (6): IGF1R, IGFBP1, RPS17, IGFBP5, IGFBP4, IGFBP3
